Paper: PMC11071312 (part 1 of 2)
Source: Rummagene, which extracts columns of genes from supplementary tables. Genes are given as human symbols even where the study used another organism, and not in the table's order.

Column: media-3.xlsx-DEG_WT_CHIR_v_WT_DMSO-ensembl_gene_id
Genes (370): A2ML1, ABCA5, ABTB1, ABTB2, ACBD7, ACE, ACSBG1, ACSM1, ACTC1, ADAM19, ADAMTS14, ADAP1, ADGRG5, AFF3, AHRR, AKAP12, AKT3, AMER1, AMIGO2, ANKRD55, ANTXR1, APLNR, APOL1, APOL4, ARHGAP42, ARL4A, ARMC9, ARMCX1, ART5, ASB4, ATP9A, B3GAT1, B3GNT8, BAAT, BACH2, BBS12, BCAM, BCAS3, BHLHA15, BIK, BMF, BMX, BTBD8, C1orf226, C5, CA8, CALCOCO1, CAMK2B, CBLN3, CBX7, CCNG2, CCR7, CD2, CD22, CD226, CD3D, CD44, CD69, CD82, CDKN1C, CELF2, CFI, CFP, CHN1, CKMT1B, CLDN4, CLU, CLUL1, CMKLR1, COL15A1, COL6A2, COQ8A, COX6B2, COXFA4L2, CPZ, CRB2, CRIP2, CRYBG1, CSGALNACT1, CSRP3, CT47A11, CTNNA2, CXCL2, CYP17A1, CYP26A1, DENND11, DENND2D, DEPP1, DHRS9, DHX58, DIRAS3, DMTN, DNAH3, DSC1, DTNB, DTX4, DUSP8, DYSF, EFEMP1, EFHD1, EIF4E3, EML5, EML6, EMP2, EPHB6, EPS8L3, ERAP2, EXT1, FAM110B, FAM47E, FAM47E-STBD1, FAXC, FBXO25, FCGR2A, FHDC1, FHIP1A, FIBCD1, FILIP1, FNDC11, FNDC4, FNDC5, FOLR1, FOXA2, FOXO1, FPR3, FRAT1, FUT1, GABBR2, GABRE, GABRQ, GAL3ST2, GBP2, GDF1, GDF2, GFI1, GIPC3, GLRX, GNA15, GNG11, GPR146, GPR55, GSDMD, GYG2, H2BC7, H2BC8, H4C15, HBP1, HECA, HECW2, HEY1, HJV, HNMT, HPX, HSFX2, HSPA6, HVCN1, HYAL1, ICA1L, ID1, ID2, IFI6, IGF1, IGF1R, IGSF1, IL10, IL10RA, IL33R, IL6ST, ING4, INHA, INPP1, INSR, IQSEC3, ITGAM, ITPRIPL2, KCNE3, KCNQ1, KDM6B, KHDRBS3, KLF7, KLHDC8A, KLHL24, KLHL6, KRT10, KRT15, LDHD, LGALSL, LIMD2, LIPG, LMO2, LMOD1, LRATD1, LRP4, LRRN3, LRRTM1, MAFA, MAG, MAGI1, MAJIN, MAS1L, MET, MGAT5B, MLXIPL, MME, MT2A, MTURN, MYO1F, MYOM1, NATD1, NCF2, NDRG4, NEK5, NEU1, NFATC4, NFE2, NMU, NNMT, NPFFR2, NPR2, NR4A1, NT5DC4, NTRK1, NUPR1, NYNRIN, OAS3, OPN3, OR4F16, OR51B2, OSGIN1, OXCT2, P2RX1, P2RX5, PANX2, PARP14, PARP15, PAX6, PBX1, PBXIP1, PCDH9, PCED1B, PDCD4, PDE2A, PDE4DIP, PDIA2, PDK4, PECAM1, PELI2, PGM2L1, PGR, PHLDA1, PIM1, PINK1, PLA2G2D, PLA2G4B, PLAAT3, PLAU, PLCL1, PLVAP, PLXNA2, PODXL, PRAF2, PRF1, PRICKLE1, PRKG2, PROCR, PROKR1, PRR5-ARHGAP8, PRR9, PRSS2, PRSS57, PRSS8, PRTG, PRTN3, PTGDR2, PTGIR, PTPRN, PXDC1, PYCARD, QRICH2, RAB6B, RAPGEF3, RAPH1, RASGEF1B, RBM47, REEP2, RHEBL1, RIN3, RIPOR3, RMI2, RNASE1, RNF43, ROBO3, RRAGD, RTN2, RYR1, S1PR1, S1PR3, SACK1F, SAMD15, SAMD5, SCG3, SCN5A, SCN9A, SEMA4D, SESTD1, SIGLEC5, SKIDA1, SLAMF6, SLC16A5, SLC25A34, SLC44A1, SLC52A3, SLC7A7, SMIM14, SOBP, SOCS1, SOCS3, SP5, SPARC, SPRY1, SPSB3, STOX1, SULT1A2, SULT4A1, SVOP, SYCP2, SYNM, TAFA2, TBC1D10C, TCN1, TCP11L2, TGFBI, THPO, TIE1, TLE2, TMEM233, TMEM86A, TMOD2, TNFAIP3, TNS4, TREML2, TRPA1, TRPV6, TSPAN12, TUBB1, TXNDC2, UBA7, UBALD1, UBALD2, UBE2L6, ULK1, USH1G, UTF1, UTRN, VASN, VENTX, VWA1, WDR64, WTIP, YPEL1, YPEL3, YPEL5, ZBTB38, ZNF362, ZNF385D, ZNF682, ZNF703, ZNF737, ZSCAN18, ZSWIM4

Column: media-3.xlsx-DEG_WT_CHIR_v_WT_DMSO-gene_name
Genes (371): A2ML1, ABCA5, ABTB1, ABTB2, ACBD7, ACE, ACSBG1, ACSM1, ACTC1, ADAM19, ADAMTS14, ADAP1, ADGRG5, AFF3, AHRR, AKAP12, AKT3, AMER1, AMIGO2, ANKRD55, ANTXR1, APLNR, APOL1, APOL4, ARHGAP42, ARL4A, ARMC9, ARMCX1, ART5, ASB4, ATP9A, B3GAT1, B3GNT8, BAAT, BACH2, BBS12, BCAM, BCAS3, BHLHA15, BIK, BMF, BMX, BTBD8, C1orf226, C5, CA8, CALCOCO1, CAMK2B, CBLN3, CBX7, CCNG2, CCR7, CD2, CD22, CD226, CD3D, CD44, CD69, CD82, CDKN1C, CELF2, CFI, CFP, CHN1, CKMT1B, CLDN4, CLU, CLUL1, CMKLR1, COL15A1, COL6A2, COQ8A, COX6B2, COXFA4L2, CPZ, CRB2, CRIP2, CRYBG1, CSGALNACT1, CSRP3, CT47A11, CTNNA2, CXCL2, CYP17A1, CYP26A1, DENND11, DENND2D, DEPP1, DHRS9, DHX58, DIRAS3, DMTN, DNAH3, DSC1, DTNB, DTX4, DUSP8, DYSF, EFEMP1, EFHD1, EIF4E3, EML5, EML6, EMP2, EPHB6, EPS8L3, ERAP2, EXT1, FAM110B, FAM47E, FAM47E-STBD1, FAXC, FBXO25, FCGR2A, FHDC1, FHIP1A, FIBCD1, FILIP1, FNDC11, FNDC4, FNDC5, FOLR1, FOXA2, FOXO1, FPR3, FRAT1, FUT1, GABBR2, GABRE, GABRQ, GAL3ST2, GBP2, GDF1, GDF2, GFI1, GIPC3, GLRX, GNA15, GNG11, GPR146, GPR55, GSDMD, GYG2, H2BC7, H2BC8, H4C15, HBP1, HECA, HECW2, HEY1, HJV, HNMT, HPX, HSFX2, HSPA6, HVCN1, HYAL1, ICA1L, ID1, ID2, IFI6, IGF1, IGF1R, IGSF1, IL10, IL10RA, IL33R, IL6ST, ING4, INHA, INPP1, INSR, IQSEC3, ITGAM, ITPRIPL2, KCNE3, KCNQ1, KDM6B, KHDRBS3, KLF7, KLHDC8A, KLHL24, KLHL6, KRT10, KRT15, LDHD, LGALSL, LIMD2, LIPG, LMO2, LMOD1, LRATD1, LRP4, LRRN3, LRRTM1, MAFA, MAG, MAGI1, MAJIN, MAS1L, MET, MGAT5B, MLXIPL, MME, MT2A, MTURN, MYO1F, MYOM1, NATD1, NCF2, NCOR2, NDRG4, NEK5, NEU1, NFATC4, NFE2, NMU, NNMT, NPFFR2, NPR2, NR4A1, NT5DC4, NTRK1, NUPR1, NYNRIN, OAS3, OPN3, OR4F16, OR51B2, OSGIN1, OXCT2, P2RX1, P2RX5, PANX2, PARP14, PARP15, PAX6, PBX1, PBXIP1, PCDH9, PCED1B, PDCD4, PDE2A, PDE4DIP, PDIA2, PDK4, PECAM1, PELI2, PGM2L1, PGR, PHLDA1, PIM1, PINK1, PINX1, PLA2G2D, PLA2G4B, PLAAT3, PLAU, PLCL1, PLVAP, PLXNA2, PODXL, PRAF2, PRF1, PRICKLE1, PRKG2, PROCR, PROKR1, PRR5-ARHGAP8, PRR9, PRSS2, PRSS57, PRSS8, PRTG, PRTN3, PTGDR2, PTGIR, PTPRN, PXDC1, PYCARD, QRICH2, RAB6B, RAPGEF3, RAPH1, RASGEF1B, RBM47, REEP2, RHEBL1, RIN3, RIPOR3, RMI2, RNASE1, RNF43, ROBO3, RRAGD, RTN2, RYR1, S1PR1, S1PR3, SACK1F, SAMD15, SAMD5, SCG3, SCN5A, SCN9A, SEMA4D, SESTD1, SKIDA1, SLAMF6, SLC16A5, SLC25A34, SLC44A1, SLC52A3, SLC7A7, SMIM14, SOBP, SOCS1, SOCS3, SP5, SPARC, SPRY1, SPSB3, STOX1, SULT1A2, SULT4A1, SVOP, SYCP2, SYNM, TAFA2, TBC1D10C, TCN1, TCP11L2, TGFBI, THPO, TIE1, TLE2, TMEM233, TMEM86A, TMOD2, TNFAIP3, TNS4, TREML2, TRPA1, TRPV6, TSPAN12, TUBB1, TXNDC2, UBA7, UBALD1, UBALD2, UBE2L6, ULK1, USH1G, UTF1, UTRN, VASN, VENTX, VWA1, WDR64, WTIP, YPEL1, YPEL3, YPEL5, ZBTB38, ZNF362, ZNF385D, ZNF682, ZNF703, ZNF737, ZSCAN18, ZSWIM4

Column: media-3.xlsx-DEG_SRSF2_CHIR_v_SRSF2_DMSO-ensembl_gene_id
Genes (389): ABCB1, ABLIM1, ABTB1, ACBD7, ACE, ACP6, ACSBG1, ACSM1, ADAMTS14, ADCY1, ADGRF3, ADORA2A, ADRA1D, AGBL2, AKAP12, AMER1, AMIGO2, ANKRD20A1, ANKRD55, APLNR, APOC2, APOL1, APOL4, APOL6, APOLD1, ARHGAP42, ARL4A, ARL4C, ARMC3, ARMCX1, ASB4, ATP8B1, ATP8B4, ATXN1, AXIN2, BAAT, BACH2, BBS12, BCAS3, BFSP1, BIK, BIVM-ERCC5, BMAL1, BMF, BMX, BTBD8, C10orf105, C16orf86, C1QTNF3, C1orf226, CA8, CACNA2D4, CACNB2, CALCOCO1, CASTOR1, CCBE1, CCNG2, CCR7, CD2, CD22, CD44, CD52, CD69, CD74, CD80, CD93, CDH23, CDKN1C, CECR2, CENPS-CORT, CFAP95, CFB, CFI, CFP, CHST2, CIITA, CLCN1, CLDN4, CLEC4M, CLSTN2, CLU, COL15A1, COL5A1, COL5A2, COL9A2, COQ8A, CORO6, COX6B2, CPZ, CREBRF, CRYBG1, CSF3R, CSGALNACT1, CSRP3, CT47A1, CXADR, CYP26A1, DACH1, DEGS2, DEPP1, DHRS9, DHX58, DLGAP3, DMTN, DNAH3, DOP1B, DPF3, DRC7, DRP2, DSC3, DTNB, DYSF, ELF3, ENG, EPHA2, EPHB6, EPSTI1, EPX, ERBB3, ETFBKMT, EXT1, FAM181B, FAM47E, FAM50B, FAM86B2, FAM9B, FBN1, FBXO25, FCGR2A, FERMT2, FES, FEV, FHAD1, FILIP1, FILIP1L, FN1, FNDC11, FNDC4, FNDC5, FRAT1, FUT1, GABARAPL1, GABRE, GABRQ, GBP4, GCNT1, GDF1, GDF2, GEM, GFI1, GIPC3, GPD1, GPNMB, GPR146, GPR61, GYG2, H2AC15, H2BC6, H2BC8, HBP1, HECW2, HEY1, HJV, HLA-C, HSPA6, ID1, ID2, IFT74, IGF1, IGF1R, IGSF1, IL10, IL10RA, IL18RAP, IL6, IQSEC3, IRAG1, IRF1, ITGAM, KBTBD3, KCNK7, KCNQ1, KLF2, KLHL24, KLK1, KMO, KRT10, KRT15, LAMC1, LEF1, LIMD2, LINGO3, LMO2, LMOD1, LRATD1, LRRC75A, LRRTM1, MAFF, MAG, MAGEA11, MAGEA2B, MAGI1, MAML3, MAP1B, MAS1L, MDGA1, MET, MME, MMP17, MPP7, MROH8, MST1R, MT2A, MTURN, MUC19, MYBPHL, MYC, MYCL, MYLK, MYO1F, NANOS1, NATD1, NAV1, NCF2, NDRG1, NECTIN1, NEK5, NES, NEU1, NEURL1, NFATC4, NFE2, NOTCH3, NTRK1, NXF2, NYAP1, NYNRIN, OAS3, ODAD1, OPN3, OR52D1, OXCT2, P2RX1, PALD1, PANX2, PAX6, PBXIP1, PCK1, PCMTD1, PDCD4, PDE2A, PDE4C, PDE5A, PDGFB, PDK2, PDK4, PDLIM2, PECAM1, PELI2, PGR, PIERCE2, PIM1, PINK1, PLA2G4B, PLA2G6, PLAAT3, PLAU, PLEK, PLEKHG6, PLEKHM3, PLXNA2, PLXNB3, PMAIP1, PNPO, PPFIA4, PRAF2, PRCD, PRF1, PROCR, PRODH, PROKR1, PRR9, PRSS23, PRSS57, PRSS8, PRTN3, PTGDR2, PTPRJ, PXDC1, PYCARD, RAB40B, RALGPS1, RAPGEF3, RAPH1, RASGEF1B, RASGRP2, RASGRP3, RBM47, REEP2, RHEBL1, RIMS3, RIPOR3, RMI2, RNASE1, RNF43, RTN2, RYR1, S1PR1, SAMD5, SCG3, SCN9A, SELENOP, SEMA6C, SERPING1, SESTD1, SGK1, SGSH, SH2B2, SH3TC2, SHANK1, SLAMF6, SLC18A2, SLC45A2, SLC7A7, SMIM14, SOCS3, SOD3, SP5, SPATA31A6, SPIB, SPRY1, SPSB3, SPTAN1, STARD13, SULT1A2, SULT2A1, SYNE2, SYNM, SYNPO2L, TBC1D10C, TBC1D16, TCAF2, TGFBI, THSD1, TIMP3, TMEM139, TMEM240, TMEM37, TMEM42, TMEM86A, TMPRSS15, TNFAIP3, TNS4, TP53I11, TRANK1, TRIM22, TRIM67, TRPA1, TRPC1, TRPC3, TRPV6, TSPAN18, TSPAN9, TXNDC2, UBA7, UBALD1, UBALD2, UBE2L6, ULK1, USH1G, VWA1, WDR45, WDR64, WFIKKN1, WFS1, WNK2, YPEL1, YPEL3, ZBTB20, ZBTB38, ZNF287, ZNF362, ZNF365, ZNF461, ZNF491, ZNF547, ZNF682, ZNF703, ZSWIM4

Column: media-3.xlsx-DEG_SRSF2_CHIR_v_SRSF2_DMSO-gene_name
Genes (391): ABCB1, ABLIM1, ABTB1, ACBD7, ACE, ACP6, ACSBG1, ACSM1, ADAMTS14, ADCY1, ADGRF3, ADORA2A, ADRA1D, AGBL2, AKAP12, AMER1, AMIGO2, ANKRD20A1, ANKRD55, APLNR, APOC2, APOL1, APOL4, APOL6, APOLD1, ARHGAP42, ARL4A, ARL4C, ARMC3, ARMCX1, ASB4, ATP8B1, ATP8B4, ATXN1, AXIN2, BAAT, BACH2, BBS12, BCAS3, BFSP1, BIK, BIVM-ERCC5, BMAL1, BMF, BMX, BTBD8, C10orf105, C16orf86, C1QTNF3, C1orf226, CA8, CACNA2D4, CACNB2, CALCOCO1, CASTOR1, CCBE1, CCNG2, CCR7, CD2, CD22, CD44, CD52, CD69, CD74, CD80, CD93, CDH23, CDKN1C, CECR2, CENPS-CORT, CFAP95, CFB, CFI, CFP, CHST2, CIITA, CLCN1, CLDN4, CLEC4M, CLSTN2, CLU, COL15A1, COL5A1, COL5A2, COL9A2, COQ8A, CORO6, COX6B2, CPZ, CREBRF, CRYBG1, CSF3R, CSGALNACT1, CSRP3, CT47A1, CXADR, CYP26A1, DACH1, DEGS2, DEPP1, DHRS9, DHX58, DLGAP3, DMTN, DNAH3, DOP1B, DPF3, DRC7, DRP2, DSC3, DTNB, DYSF, ELF3, ENG, EPHA2, EPHB6, EPSTI1, EPX, ERBB3, ETFBKMT, EXT1, FAM181B, FAM47E, FAM50B, FAM86B2, FAM9B, FBN1, FBXO25, FCGR2A, FCGR2C, FERMT2, FES, FEV, FHAD1, FILIP1, FILIP1L, FN1, FNDC11, FNDC4, FNDC5, FRAT1, FUT1, GABARAPL1, GABRE, GABRQ, GBP4, GCNT1, GDF1, GDF2, GEM, GFI1, GIPC3, GPD1, GPNMB, GPR146, GPR61, GYG2, H2AC15, H2BC6, H2BC8, HBP1, HECW2, HEY1, HJV, HLA-C, HSPA6, ID1, ID2, IFT74, IGF1, IGF1R, IGSF1, IL10, IL10RA, IL18RAP, IL6, IQSEC3, IRAG1, IRF1, ITGAM, KBTBD3, KCNK7, KCNQ1, KLF2, KLHL24, KLK1, KMO, KRT10, KRT15, LAMC1, LEF1, LIMD2, LINGO3, LMO2, LMOD1, LRATD1, LRRC75A, LRRTM1, MAFF, MAG, MAGEA11, MAGEA2B, MAGI1, MAML3, MAP1B, MAS1L, MDGA1, MET, MME, MMP17, MPP7, MROH8, MST1R, MT2A, MTURN, MUC19, MYBPHL, MYC, MYCL, MYLK, MYO1F, NANOS1, NATD1, NAV1, NCF2, NCOR2, NDRG1, NECTIN1, NEK5, NES, NEU1, NEURL1, NFATC4, NFE2, NOTCH3, NTRK1, NXF2, NYAP1, NYNRIN, OAS3, ODAD1, OPN3, OR52D1, OXCT2, P2RX1, PALD1, PANX2, PAX6, PBXIP1, PCK1, PCMTD1, PDCD4, PDE2A, PDE4C, PDE5A, PDGFB, PDK2, PDK4, PDLIM2, PECAM1, PELI2, PGR, PIERCE2, PIM1, PINK1, PLA2G4B, PLA2G6, PLAAT3, PLAU, PLEK, PLEKHG6, PLEKHM3, PLXNA2, PLXNB3, PMAIP1, PNPO, PPFIA4, PRAF2, PRCD, PRF1, PROCR, PRODH, PROKR1, PRR9, PRSS23, PRSS57, PRSS8, PRTN3, PTGDR2, PTPRJ, PXDC1, PYCARD, RAB40B, RALGPS1, RAPGEF3, RAPH1, RASGEF1B, RASGRP2, RASGRP3, RBM47, REEP2, RHEBL1, RIMS3, RIPOR3, RMI2, RNASE1, RNF43, RTN2, RYR1, S1PR1, SAMD5, SCG3, SCN9A, SELENOP, SEMA6C, SERPING1, SESTD1, SGK1, SGSH, SH2B2, SH3TC2, SHANK1, SLAMF6, SLC18A2, SLC45A2, SLC7A7, SMIM14, SOCS3, SOD3, SP5, SPATA31A6, SPIB, SPRY1, SPSB3, SPTAN1, STARD13, SULT1A2, SULT2A1, SYNE2, SYNM, SYNPO2L, TBC1D10C, TBC1D16, TCAF2, TGFBI, THSD1, TIMP3, TMEM139, TMEM240, TMEM37, TMEM42, TMEM86A, TMPRSS15, TNFAIP3, TNS4, TP53I11, TRANK1, TRIM22, TRIM67, TRPA1, TRPC1, TRPC3, TRPV6, TSPAN18, TSPAN9, TXNDC2, UBA7, UBALD1, UBALD2, UBE2L6, ULK1, USH1G, VWA1, WDR45, WDR64, WFIKKN1, WFS1, WNK2, YPEL1, YPEL3, ZBTB20, ZBTB38, ZNF287, ZNF362, ZNF365, ZNF461, ZNF491, ZNF547, ZNF682, ZNF703, ZSWIM4

Column: media-3.xlsx-DEG_SF3B1_CHIR_v_SF3B1_DMSO-ensembl_gene_id
Genes (646): ABCA5, ABCB11, ABR, ABTB1, ACAP1, ACBD4, ACBD7, ACE, ACKR2, ACP6, ACSBG1, ACSM1, ACSS1, ACVR1C, ACVRL1, ADAM19, ADAMTS14, ADAMTS9, ADCY1, ADCY6, ADCYAP1, ADGRA2, ADGRA3, ADGRB2, ADGRG5, ADRA1D, AFP, AGO4, AKAP12, AKR1C1, ALOX12, ALPK3, AMER1, ANGPTL4, ANKH, ANKRD55, ANKRD63, APLNR, APOD, APOL1, APOL3, APOL4, AQP1, ARHGAP30, ARHGAP42, ARHGEF17, ARL11, ARL4A, ARL4C, ARMC2, ARMC3, ART5, ASB4, ASB9, ATG13, ATOSA, ATP8B1, AZU1, B3GALT4, B3GAT1, B3GNT8, BAAT, BACH2, BAIAP3, BARX1, BBC3, BCAM, BCAS3, BCL2L2-PABPN1, BCL6, BEGAIN, BEX5, BHLHA15, BIK, BIRC3, BLVRA, BMAL1, BMAL2, BMF, BMX, BRD3, BSPRY, BTBD8, BTN1A1, C10orf71, C1orf167, C1orf226, C21orf58, CA12, CA8, CAB39L, CALCOCO1, CALCRL, CARD11, CARD16, CASKIN1, CASP1, CASS4, CATSPER1, CBLN3, CBX7, CCDC28A, CCDC68, CCDC70, CCNG2, CCR7, CD2, CD44, CD69, CD80, CD82, CD84, CD93, CDC25C, CDH23, CDKN1A, CDKN1C, CDNF, CENPU, CFAP221, CFAP43, CFAP69, CFHR3, CFI, CFP, CGREF1, CHDH, CITED4, CKMT1A, CKMT1B, CLDN23, CLDN5, CLEC4M, CLSTN2, CMTM7, COL15A1, COL1A2, COL26A1, COL9A1, COL9A3, COLGALT2, COQ8A, CORO6, CORO7-PAM16, CPXM1, CR1L, CRACR2B, CREB3L4, CREBRF, CRIP2, CRYBG1, CRYZ, CSF1, CSF3R, CSGALNACT1, CSPG4, CSRP3, CT47A10, CTDSPL, CTHRC1, CTNNA2, CTRL, CXADR, CXCL8, CYLD, CYP17A1, CYP1A1, CYP26A1, DDI2, DENND11, DENND2D, DEPP1, DERL3, DHDH, DHX58, DIRAS3, DKKL1, DLK1, DMBX1, DMTN, DNAJA4, DNAJC22, DOP1B, DPF3, DPYSL2, DRC12, DSP, DTX3L, DUSP21, DYRK1B, DYSF, EFCAB13, EFCAB7, EFHD1, EFL1, EIF4E3, EML5, EN1, ENTPD8, EPHB6, EPPK1, EPSTI1, EPX, ERBB2, EREG, ETFBKMT, ETV1, ETV7, FAH, FAM153A, FAM181B, FAM229A, FAM47E, FAM81B, FAT1, FAXDC2, FBN3, FBXL20, FBXO25, FBXO32, FCGRT, FES, FNDC10, FNDC4, FNDC5, FOLR1, FOSL2, FOXN3, FOXO1, FOXO3B, FRAT1, FSIP2, FUT1, GABBR2, GABRE, GABRQ, GAL3ST2, GAL3ST4, GBP4, GDPD3, GFI1, GIPC3, GKAP1, GLIS1, GLRX, GNAZ, GOLGA7B, GPC1, GPD1, GPR146, GPR162, GPR183, GPX8, GRB7, GRIN3B, GYG2, H2AC11, H2AC13, H2AC16, H2AC6, H2AC7, H2BC11, H2BC17, H2BC18, H2BC21, H2BC26, H2BC4, H2BC7, H2BC8, H3C10, H3C14, H3C2, H4C11, H4C14, H4C15, H4C4, H4C5, H4C9, HAGH, HBP1, HDC, HECA, HECW2, HELZ2, HEPACAM2, HHEX, HJV, HNF4A, HSH2D, HSPA6, HYKK, ICA1L, ID1, IER3, IER5L, IFI6, IFIT1, IFT74, IGSF1, IL10, IL10RA, IL17RC, IL17RD, IL26, IL2RB, IL33R, IL6, IMPA2, ING4, INSR, IQSEC3, IRS2, ITIH5, ITPRIPL2, JMY, KBTBD13, KBTBD3, KCNE3, KCNMB4, KCNQ1, KHDRBS3, KIF3C, KISS1R, KIT, KLC4, KLF2, KLF7, KLHDC7B, KLHL24, KLK1, KRT10, KRT15, KRT73, LAMC1, LDLRAD2, LGALS3BP, LGR5, LGR6, LIMD2, LINGO3, LMO2, LMOD1, LOXL4, LRATD1, LRRC51, LRRC70, LRRN3, LRRTM1, LTBP1, MACROH2A2, MAFA, MAGIX, MAJIN, MAML3, MAP3K15, MAP3K21, MARCHF2, MAS1L, MATN1, MEX3B, MFGE8, MINDY4, MISP3, MLXIPL, MMP11, MNX1, MPP2, MPP7, MPZL3, MT2A, MTURN, MUC1, MYCL, MYH11, MYH7B, MYO1F, MYOM1, NARF, NATD1, NAV1, NCR1, NDRG1, NEMP2, NES, NEU1, NEXN, NFATC4, NFE2, NLGN1, NMU, NNMT, NOS1AP, NOTCH3, NR4A1, NRP1, NSMF, NYNRIN, OAS3, ODAD1, OPN3, OR2B6, OR51I1, OR51I2, OR52D1, OSGIN1, OTUD1, OXCT2, P2RX5, PALD1, PALM, PANX2, PARP11, PARP14, PARP9, PAX6, PBX1, PBXIP1, PCDH1, PCED1B, PCK1, PCMTD1, PDCD4, PDE4C, PDK4, PDLIM2, PECAM1, PFKFB1, PGR, PIERCE2, PIGZ, PIM1, PINK1, PLAAT3, PLAAT4, PLAU, PLCB1, PLCL1, PLEKHM3, PLIN5, PLXNA2, PNMT, PNPLA8, POU6F2, PPP1R13B, PPP1R14C, PPP1R27, PPY, PRAF2, PRF1, PRG2, PRG3, PRKCH, PROCR, PROK1, PROKR1, PRR36, PRR9, PRRT2, PRSS57, PRSS8, PRTN3, PRUNE2, PTGDR2, PTGIR, PTGS1, PTHLH, PTK7, PTPRU, PXDC1, PYCARD, RAB26, RAB40B, RAB6B, RALGPS2, RAPGEF3, RARB, RASGEF1B, RASGRP2, RB1CC1, RBM47, RCAN3, RFX3, RGMA, RGPD4, RHEBL1, RHPN1, RLN3, RMI2, RNASE1, RND1, RNF182, RNF43, ROBO1, RSPH4A, RTN2, RTN4R, RXRB, S100A16, S100A8, S1PR1, S1PR3, S1PR5, SACK1A, SAMD5, SCG3, SCN8A, SCRT1, SELENOP, SEMA4F, SERPING1, SESTD1, SFRP5, SH2D1A, SH3TC2, SHFL, SIGLEC10, SKAP1, SLAMF6, SLC18A2, SLC22A15, SLC25A34, SLC25A48, SLC27A3, SLC29A4, SLC30A10, SLC40A1, SLC45A2, SLC46A3, SLC4A1, SLC5A11, SLC60A1, SLC6A19, SLC6A9, SLC7A7, SMIM14, SMIM29, SMIM38, SNAI2, SOCS3, SOX5, SPAG8, SPATA6, SPDYC, SPDYE3, SPINT1, SPNS2, SPRY1, SPSB3, SPTAN1, SRRM3, STARD5, STC1, STING1, STK31, STON1, STOX1, SULT1A2, SULT2A1, SULT2B1, SUSD3, SYNM, SYT6, SYT7, SYTL1, TAFA2, TAPBPL, TBC1D16, TBX10, TCN1, TCP11L2, TDRD5, TDRKH, TEF, TGFB2, TGFBI, TIE1, TIMP3, TLE4, TMEM200B, TMEM240, TMEM37, TMEM54, TMEM86A, TMOD2, TMPRSS4, TNFAIP3, TOX, TP53INP1, TP73, TPM2, TPPP3, TRANK1, TRIM47, TRIM67, TRPA1, TRPV6, TSC22D3, TSPAN18, TSPAN8, TTLL7, TTYH3, TUBB1, TUBB8, UBA7, UBALD1, UBALD2, UBE2L6, ULBP2, ULK1, UNC5B, USH1G, USP18, UTS2, VASN, VENTX, VSTM4, VWA1, WASF3, WDR45, WDR64, WDR97, WDTC1, WNK2, WNK4, WNT9A, XAGE2, XNDC1N, YPEL1, YPEL3, YPEL5, ZAP70, ZBTB16, ZBTB20, ZBTB38, ZDHHC2, ZER1, ZFHX3, ZNF189, ZNF287, ZNF362, ZNF385D, ZNF395, ZNF396, ZNF606, ZNF703, ZSWIM4

Column: media-3.xlsx-DEG_SF3B1_CHIR_v_SF3B1_DMSO-gene_name
Genes (649): ABCA5, ABCB11, ABR, ABTB1, ACAP1, ACBD4, ACBD7, ACE, ACKR2, ACP6, ACSBG1, ACSM1, ACSS1, ACVR1C, ACVRL1, ADAM19, ADAMTS14, ADAMTS9, ADCY1, ADCY6, ADCYAP1, ADGRA2, ADGRA3, ADGRB2, ADGRG5, ADRA1D, AFP, AGO4, AKAP12, AKR1C1, ALOX12, ALPK3, AMER1, ANGPTL4, ANKH, ANKRD55, ANKRD63, APLNR, APOD, APOL1, APOL3, APOL4, AQP1, ARHGAP30, ARHGAP42, ARHGEF17, ARL11, ARL4A, ARL4C, ARMC2, ARMC3, ART5, ASB4, ASB9, ATG13, ATOSA, ATP8B1, AZU1, B3GALT4, B3GAT1, B3GNT8, BAAT, BACH2, BAIAP3, BARX1, BBC3, BCAM, BCAS3, BCL2L2-PABPN1, BCL6, BEGAIN, BEX5, BHLHA15, BIK, BIRC3, BLVRA, BMAL1, BMAL2, BMF, BMX, BRD3, BSPRY, BTBD8, BTN1A1, C10orf71, C1orf167, C1orf226, C21orf58, CA12, CA8, CAB39L, CALCOCO1, CALCRL, CARD11, CARD16, CASKIN1, CASP1, CASS4, CATSPER1, CBLN3, CBX7, CCDC28A, CCDC68, CCDC70, CCNG2, CCR7, CD2, CD44, CD69, CD80, CD82, CD84, CD93, CDC25C, CDH23, CDKN1A, CDKN1C, CDNF, CENPU, CFAP221, CFAP43, CFAP69, CFHR3, CFI, CFP, CGREF1, CHDH, CITED4, CKMT1A, CKMT1B, CLDN23, CLDN5, CLEC4M, CLSTN2, CMTM7, COL15A1, COL1A2, COL26A1, COL9A1, COL9A3, COLGALT2, COQ8A, CORO6, CORO7-PAM16, CPXM1, CR1L, CRACR2B, CREB3L4, CREBRF, CRIP2, CRYBG1, CRYZ, CSF1, CSF3R, CSGALNACT1, CSPG4, CSRP3, CT47A10, CTDSPL, CTHRC1, CTNNA2, CTRL, CXADR, CXCL8, CYLD, CYP17A1, CYP1A1, CYP26A1, DDI2, DENND11, DENND2D, DEPP1, DERL3, DHDH, DHX58, DIRAS3, DKKL1, DLK1, DMBX1, DMTN, DNAJA4, DNAJC22, DOP1B, DPF3, DPYSL2, DRC12, DSP, DTX3L, DUSP21, DYRK1B, DYSF, EFCAB13, EFCAB7, EFHD1, EFL1, EIF4E3, EML5, EN1, ENTPD8, EPHB6, EPPK1, EPSTI1, EPX, ERBB2, EREG, ETFBKMT, ETV1, ETV7, FAH, FAM153A, FAM181B, FAM229A, FAM47E, FAM81B, FAT1, FAXDC2, FBN3, FBXL20, FBXO25, FBXO32, FCGR2C, FCGRT, FES, FNDC10, FNDC4, FNDC5, FOLR1, FOSL2, FOXN3, FOXO1, FOXO3B, FRAT1, FSIP2, FUT1, GABBR2, GABRE, GABRQ, GAL3ST2, GAL3ST4, GBP4, GDPD3, GFI1, GIPC3, GKAP1, GLIS1, GLRX, GNAZ, GOLGA7B, GPC1, GPD1, GPR146, GPR162, GPR183, GPX8, GRB7, GRIN3B, GYG2, H2AC11, H2AC13, H2AC16, H2AC6, H2AC7, H2BC11, H2BC17, H2BC18, H2BC21, H2BC26, H2BC4, H2BC7, H2BC8, H3C10, H3C14, H3C2, H4C11, H4C14, H4C15, H4C4, H4C5, H4C9, HAGH, HBP1, HDC, HECA, HECW2, HELZ2, HEPACAM2, HERC3, HHEX, HJV, HNF4A, HSH2D, HSPA6, HYKK, ICA1L, ID1, IER3, IER5L, IFI6, IFIT1, IFT74, IGSF1, IL10, IL10RA, IL17RC, IL17RD, IL26, IL2RB, IL33R, IL6, IMPA2, ING4, INSR, IQSEC3, IRS2, ITIH5, ITPRIPL2, JMY, KBTBD13, KBTBD3, KCNE3, KCNMB4, KCNQ1, KHDRBS3, KIF3C, KISS1R, KIT, KLC4, KLF2, KLF7, KLHDC7B, KLHL24, KLK1, KRT10, KRT15, KRT73, LAMC1, LDLRAD2, LGALS3BP, LGR5, LGR6, LIMD2, LINGO3, LMO2, LMOD1, LOXL4, LRATD1, LRRC70, LRRN3, LRRTM1, LRTOMT, LTBP1, MACROH2A2, MAFA, MAGIX, MAJIN, MAML3, MAP3K15, MAP3K21, MARCHF2, MAS1L, MATN1, MEX3B, MFGE8, MINDY4, MISP3, MLXIPL, MMP11, MNX1, MPP2, MPP7, MPZL3, MT2A, MTURN, MUC1, MYCL, MYH11, MYH7B, MYO18A, MYO1F, MYOM1, NARF, NATD1, NAV1, NCOR2, NCR1, NDRG1, NEMP2, NES, NEU1, NEXN, NFATC4, NFE2, NLGN1, NMU, NNMT, NOS1AP, NOTCH3, NR4A1, NRP1, NSMF, NYNRIN, OAS3, ODAD1, OPN3, OR2B6, OR51I1, OR51I2, OR52D1, OSGIN1, OTUD1, OXCT2, P2RX5, PALD1, PALM, PANX2, PARP11, PARP14, PARP9, PAX6, PBX1, PBXIP1, PCDH1, PCED1B, PCK1, PCMTD1, PDCD4, PDE4C, PDK4, PDLIM2, PECAM1, PFKFB1, PGR, PIERCE2, PIGZ, PIM1, PINK1, PLAAT3, PLAAT4, PLAU, PLCB1, PLCL1, PLEKHM3, PLIN5, PLXNA2, PNMT, PNPLA8, POU6F2, PPP1R13B, PPP1R14C, PPP1R27, PPY, PRAF2, PRF1, PRG2, PRG3, PRKCH, PROCR, PROK1, PROKR1, PRR36, PRR9, PRRT2, PRSS57, PRSS8, PRTN3, PRUNE2, PTGDR2, PTGIR, PTGS1, PTHLH, PTK7, PTPRU, PXDC1, PYCARD, RAB26, RAB40B, RAB6B, RALGPS2, RAPGEF3, RARB, RASGEF1B, RASGRP2, RB1CC1, RBM47, RCAN3, RFX3, RGMA, RGPD4, RHEBL1, RHPN1, RLN3, RMI2, RNASE1, RND1, RNF182, RNF43, ROBO1, RSPH4A, RTN2, RTN4R, RXRB, S100A16, S100A8, S1PR1, S1PR3, S1PR5, SACK1A, SAMD5, SCG3, SCN8A, SCRT1, SELENOP, SEMA4F, SERPING1, SESTD1, SFRP5, SH2D1A, SH3TC2, SHFL, SIGLEC10, SKAP1, SLAMF6, SLC18A2, SLC22A15, SLC25A34, SLC25A48, SLC27A3, SLC29A4, SLC30A10, SLC40A1, SLC45A2, SLC46A3, SLC4A1, SLC5A11, SLC60A1, SLC6A19, SLC6A9, SLC7A7, SMIM14, SMIM29, SMIM38, SNAI2, SOCS3, SOX5, SPAG8, SPATA6, SPDYC, SPDYE3, SPINT1, SPNS2, SPRY1, SPSB3, SPTAN1, SRRM3, STARD5, STC1, STING1, STK31, STON1, STOX1, SULT1A2, SULT2A1, SULT2B1, SUSD3, SYNM, SYT6, SYT7, SYTL1, TAFA2, TAPBPL, TBC1D16, TBX10, TCN1, TCP11L2, TDRD5, TDRKH, TEF, TGFB2, TGFBI, TIE1, TIMP3, TLE4, TMEM200B, TMEM240, TMEM37, TMEM54, TMEM86A, TMOD2, TMPRSS4, TNFAIP3, TOX, TP53INP1, TP73, TPM2, TPPP3, TRANK1, TRIM47, TRIM67, TRPA1, TRPV6, TSC22D3, TSPAN18, TSPAN8, TTLL7, TTYH3, TUBB1, TUBB8, UBA7, UBALD1, UBALD2, UBE2L6, ULBP2, ULK1, UNC5B, USH1G, USP18, UTS2, VASN, VENTX, VSTM4, VWA1, WASF3, WDR45, WDR64, WDR97, WDTC1, WNK2, WNK4, WNT9A, XAGE2, YPEL1, YPEL3, YPEL5, ZAP70, ZBTB16, ZBTB20, ZBTB38, ZDHHC2, ZER1, ZFHX3, ZNF189, ZNF287, ZNF362, ZNF385D, ZNF395, ZNF396, ZNF606, ZNF703, ZSWIM4
